Paper: PMC6504560
Source: Rummagene, which extracts columns of genes from supplementary tables. Genes are given as human symbols even where the study used another organism, and not in the table's order.

Column: v1.xml-Table_I-Unnamed_0
Genes (13): CALCA, IL15, CXCL10, IL5, IL9, CXCL9, IL6, CCL2, IL10, IL7, IL2, CCL5, IL13
